Gene lists read by software from the paper's tables and supplementary files (Rummagene). Names were converted to human gene symbols, whatever the organism studied; row order is not kept.

Genes (28): B2M BACH2 BTLA CCL16 CCL17 CCL5 CD1A CD2 CD4 CD40 CD83 CD8A CLEC4C CMA1 CXCL10 DDX4 EVI2B GPR146 HLA-E IDO1 IFNG IL12RB2 ITM2C KLRC1 PDCD1 PMCH PRF1 VSIR
Column: Table_1.xlsx-TableS1-Unnamed_1
Caption: two distinct risk subgroups according to the previous publication (the gene-set was show in **Table S1**)  Click here for additional data file

Genes (26): BANK1 CCL22 CD19 CD1E CD226 CD274 CD38 CD58 CD68 CXCL13 CXCR3 GZMA HLA-A HSD17B11 IFIT1 KLRF1 LAG3 LAIR2 LAMP3 MS4A2 PLAT SELP TBX21 TMPRSS6 TPO VSIR
Column: Table_1.xlsx-TableS1-Unnamed_2
Caption: two distinct risk subgroups according to the previous publication (the gene-set was show in **Table S1**)  Click here for additional data file

Genes (23): AHR BLK CCL1 CCND1 CD160 CD209 CD27 CD70 CD8B CLEC5A CTLA4 CTSC CXCR5 GZMB HLA-C IFIT2 KDM6B LGALS9 SMAD2 TAP1 TGFBR2 THEMIS2 TPSAB1
Column: Table_1.xlsx-TableS1-Unnamed_3
Caption: two distinct risk subgroups according to the previous publication (the gene-set was show in **Table S1**)  Click here for additional data file

Genes (18): BTLA CCL13 CD244 CD28 CXCL10 CXCL2 CXCR6 CYBB GLYR1 ICOSLG IFIT3 IL3RA LAPTM4B LGMN MEGF9 PDCD1LG2 STAT4 TNFRSF9
Column: Table_1.xlsx-TableS1-Unnamed_4
Caption: two distinct risk subgroups according to the previous publication (the gene-set was show in **Table S1**)  Click here for additional data file

Genes (16): CCL14 CD274 CD38 CD40LG CD79A CXCL13 FUCA1 GATA3 HLA-DQB1 ICOS IRF7 MNDA NECTIN3 PLAUR SLAMF1 TFRC
Column: Table_1.xlsx-TableS1-Unnamed_5
Caption: two distinct risk subgroups according to the previous publication (the gene-set was show in **Table S1**)  Click here for additional data file

Genes (17): AIM2 CD79B CD80 CTLA4 CXCL9 F5 GPNMB HLA-DQB2 ICOS IL12RB2 IL26 IRF8 ISG20 NLRP12 RNF145 TGFBR3 TNFSF14
Column: Table_1.xlsx-TableS1-Unnamed_6
Caption: two distinct risk subgroups according to the previous publication (the gene-set was show in **Table S1**)  Click here for additional data file

Genes (16): FCRL1 GNLY HAVCR2 HLA-DQA2 HS3ST2 IL11RA LILRA4 LTA MMP7 MX1 NETO2 PADI4 PDCD1LG2 SLAMF1 TIGIT TNFSF15
Column: Table_1.xlsx-TableS1-Unnamed_7
Caption: two distinct risk subgroups according to the previous publication (the gene-set was show in **Table S1**)  Click here for additional data file

Genes (16): ADAT2 CCL11 CSF2 FCRL3 GZMB HLA-DQA1 ICAM1 KLRD1 LAG3 LGMN MX2 PHEX SELL TIGIT TNFRSF18 TNFSF18
Column: Table_1.xlsx-TableS1-Unnamed_8
Caption: two distinct risk subgroups according to the previous publication (the gene-set was show in **Table S1**)  Click here for additional data file

Genes (15): CD70 CHST2 HLA-A HVCN1 IFNG IL4I1 IRF4 LAIR1 MMP9 MX2 PLD4 RSAD2 TNFRSF25 TNFSF4 TRANK1
Column: Table_1.xlsx-TableS1-Unnamed_9
Caption: two distinct risk subgroups according to the previous publication (the gene-set was show in **Table S1**)  Click here for additional data file

Genes (14): CTLA4 CXCL9 HLA-DMA IL12A IL33 PRKCQ PTCRA RALGPS2 TIGIT TM4SF19 TNFRSF4 TNFSF10 TNFSF8 TNFSF9
Column: Table_1.xlsx-TableS1-Unnamed_10
Caption: two distinct risk subgroups according to the previous publication (the gene-set was show in **Table S1**)  Click here for additional data file

Genes (9): ANXA1 CXCL12 FCRL5 HLA-DOB ICOSLG IL12B NFE2L3 TNFRSF8 TNFSF9
Column: Table_1.xlsx-TableS1-Unnamed_11
Caption: two distinct risk subgroups according to the previous publication (the gene-set was show in **Table S1**)  Click here for additional data file

Genes (8): CXCL10 HLA-DRB1 IRF1 KIR3DL1 LIMA1 SIRPG TLR2 TNFRSF9
Column: Table_1.xlsx-TableS1-Unnamed_12
Caption: two distinct risk subgroups according to the previous publication (the gene-set was show in **Table S1**)  Click here for additional data file

Genes (8): BMPER CD86 HFE IL1R2 LPXN PLA2G2D PRF1 TNFSF14
Column: Table_1.xlsx-TableS1-Unnamed_13
Caption: two distinct risk subgroups according to the previous publication (the gene-set was show in **Table S1**)  Click here for additional data file

Genes (7): BMP8A HLA-B ICOS IL2RG ITGA2 PDCD1 STAT1
Column: Table_1.xlsx-TableS1-Unnamed_14
Caption: two distinct risk subgroups according to the previous publication (the gene-set was show in **Table S1**)  Click here for additional data file

Genes (7): CCL5 CXCL11 HLA-DRB5 HSDL2 LAIR1 MX1 TBX21
Column: Table_1.xlsx-TableS1-Unnamed_15
Caption: two distinct risk subgroups according to the previous publication (the gene-set was show in **Table S1**)  Click here for additional data file

Genes (6): HLA-DOA HMOX1 HTATIP2 IL21R LCK TNFRSF8
Column: Table_1.xlsx-TableS1-Unnamed_16
Caption: two distinct risk subgroups according to the previous publication (the gene-set was show in **Table S1**)  Click here for additional data file

Genes (6): CD276 FKBP1A HLA-DPB1 IL17B TNFSF15 TRAF3IP3
Column: Table_1.xlsx-TableS1-Unnamed_17
Caption: two distinct risk subgroups according to the previous publication (the gene-set was show in **Table S1**)  Click here for additional data file

Genes (6): CD86 HLA-DRA TIGIT TIRAP TNFRSF14 TNFRSF9
Column: Table_1.xlsx-TableS1-Unnamed_18
Caption: two distinct risk subgroups according to the previous publication (the gene-set was show in **Table S1**)  Click here for additional data file

Genes (5): CCR8 IDO2 IL33 ILF2 MAL
Column: Table_1.xlsx-TableS1-Unnamed_19
Caption: two distinct risk subgroups according to the previous publication (the gene-set was show in **Table S1**)  Click here for additional data file

Genes (5): CD276 CX3CR1 LILRB1 LTA PTGES
Column: Table_1.xlsx-TableS1-Unnamed_20
Caption: two distinct risk subgroups according to the previous publication (the gene-set was show in **Table S1**)  Click here for additional data file

Genes (6): CCR8 CD40 DOK2 HLA-F SLC35F2 TNFRSF12A
Column: Table_1.xlsx-TableS1-Unnamed_21
Caption: two distinct risk subgroups according to the previous publication (the gene-set was show in **Table S1**)  Click here for additional data file

Genes (6): CD6 HLA-G IL21R SCARB1 TNFRSF4 TNFSF12
Column: Table_1.xlsx-TableS1-Unnamed_22
Caption: two distinct risk subgroups according to the previous publication (the gene-set was show in **Table S1**)  Click here for additional data file

Genes (6): AHCYL1 CD14 CSF3 HLA-DMB PAG1 TNFSF14
Column: Table_1.xlsx-TableS1-Unnamed_23
Caption: two distinct risk subgroups according to the previous publication (the gene-set was show in **Table S1**)  Click here for additional data file

Genes (6): BLNK HHLA2 HLA-DPA1 LAX1 SOCS2 TNFSF4
Column: Table_1.xlsx-TableS1-Unnamed_24
Caption: two distinct risk subgroups according to the previous publication (the gene-set was show in **Table S1**)  Click here for additional data file

Genes (5): BMP3 CD244 ETV7 IFIT3 PLEK
Column: Table_1.xlsx-TableS1-Unnamed_25
Caption: two distinct risk subgroups according to the previous publication (the gene-set was show in **Table S1**)  Click here for additional data file

Genes (5): BCL2L1 CD274 CX3CL1 PIK3CD RETNLB
Column: Table_1.xlsx-TableS1-Unnamed_26
Caption: two distinct risk subgroups according to the previous publication (the gene-set was show in **Table S1**)  Click here for additional data file

Genes (5): BMP5 HAVCR2 IFIT2 RRAGB SLAMF1
Column: Table_1.xlsx-TableS1-Unnamed_27
Caption: two distinct risk subgroups according to the previous publication (the gene-set was show in **Table S1**)  Click here for additional data file

Genes (5): ACSL4 CD27 CXCR2 ISG15 XCL1
Column: Table_1.xlsx-TableS1-Unnamed_28
Caption: two distinct risk subgroups according to the previous publication (the gene-set was show in **Table S1**)  Click here for additional data file

Genes (5): BTLA CHRNA6 GPR171 OAS2 TNFRSF10D
Column: Table_1.xlsx-TableS1-Unnamed_29
Caption: two distinct risk subgroups according to the previous publication (the gene-set was show in **Table S1**)  Click here for additional data file

Genes (5): BATF BMP2 LGALS9 REL XCL2
Column: Table_1.xlsx-TableS1-Unnamed_30
Caption: two distinct risk subgroups according to the previous publication (the gene-set was show in **Table S1**)  Click here for additional data file

Genes (5): CXCL14 LAX1 OAS3 TBX21 TMIGD2
Column: Table_1.xlsx-TableS1-Unnamed_31
Caption: two distinct risk subgroups according to the previous publication (the gene-set was show in **Table S1**)  Click here for additional data file

Genes (5): ADPRH CCL28 CD2 CD28 CD44
Column: Table_1.xlsx-TableS1-Unnamed_32
Caption: two distinct risk subgroups according to the previous publication (the gene-set was show in **Table S1**)  Click here for additional data file

Genes (5): CD48 CD53 CXCL3 PPARG TNFRSF4
Column: Table_1.xlsx-TableS1-Unnamed_33
Caption: two distinct risk subgroups according to the previous publication (the gene-set was show in **Table S1**)  Click here for additional data file

Genes (5): ANKRD10 BMP6 BST2 KLHL6 TNFRSF25
Column: Table_1.xlsx-TableS1-Unnamed_34
Caption: two distinct risk subgroups according to the previous publication (the gene-set was show in **Table S1**)  Click here for additional data file

Genes (5): CCL21 CD274 CD40LG OAS1 SLAMF6
Column: Table_1.xlsx-TableS1-Unnamed_35
Caption: two distinct risk subgroups according to the previous publication (the gene-set was show in **Table S1**)  Click here for additional data file

Genes (5): ADORA2A CASP1 CD40 CXCL9 NOX1
Column: Table_1.xlsx-TableS1-Unnamed_36
Caption: two distinct risk subgroups according to the previous publication (the gene-set was show in **Table S1**)  Click here for additional data file

Genes (5): CCL23 LY75 PLA2G2A SIT1 VTCN1
Column: Table_1.xlsx-TableS1-Unnamed_37
Caption: two distinct risk subgroups according to the previous publication (the gene-set was show in **Table S1**)  Click here for additional data file

Genes (5): CD160 IFIT1 IL6 NPTN TNFRSF4
Column: Table_1.xlsx-TableS1-Unnamed_38
Caption: two distinct risk subgroups according to the previous publication (the gene-set was show in **Table S1**)  Click here for additional data file

Genes (5): CD44 CD79A IFITM3 SSTR3 TNFRSF18
Column: Table_1.xlsx-TableS1-Unnamed_39
Caption: two distinct risk subgroups according to the previous publication (the gene-set was show in **Table S1**)  Click here for additional data file

Genes (5): CD247 GRSF1 IL17RD IL1RN TNFSF18
Column: Table_1.xlsx-TableS1-Unnamed_40
Caption: two distinct risk subgroups according to the previous publication (the gene-set was show in **Table S1**)  Click here for additional data file

Genes (518): ABCB4 ABCB9 ACAP1 ACHE ACP5 ADAM28 ADAMDEC1 ADAMTS3 ADGRE1 ADGRE2 ADGRE3 ADGRG3 ADRB2 AIF1 AIM2 ALOX15 ALOX5 AMPD1 ANGPT4 ANKRD55 APOBEC3A APOBEC3G APOL3 APOL6 AQP9 ARHGAP22 ARRB1 ASGR1 ASGR2 ATP8B4 AZU1 BACH2 BANK1 BARX2 BCL11B BCL2A1 BCL7A BEND5 BFSP1 BHLHE41 BIRC3 BLK BMP2K BPI BRAF BRSK2 BST1 BTNL8 C1orf54 C3AR1 C5AR1 C5AR2 CA8 CAMP CASP5 CCDC102B CCL1 CCL13 CCL14 CCL17 CCL18 CCL19 CCL20 CCL22 CCL23 CCL4 CCL5 CCL7 CCL8 CCND2 CCR10 CCR2 CCR3 CCR5 CCR6 CCR7 CD160 CD180 CD19 CD1A CD1B CD1C CD1D CD1E CD2 CD209 CD22 CD244 CD247 CD27 CD28 CD300A CD33 CD37 CD38 CD3D CD3E CD3G CD4 CD40 CD40LG CD5 CD6 CD68 CD69 CD7 CD70 CD72 CD79A CD79B CD80 CD86 CD8A CD8B CD96 CDA CDC25A CDH12 CDHR1 CDK6 CEACAM3 CEACAM8 CEMP1 CFP CHI3L1 CHI3L2 CHST15 CHST7 CLC CLEC10A CLEC2D CLEC4A CLEC7A CLIC2 CMA1 CMKLR2 COL8A2 COLQ CPA3 CR2 CREB5 CRISP3 CRTAM CRYBB1 CSF1 CSF2 CSF3R CST7 CTLA4 CTSG CTSW CXCL10 CXCL11 CXCL13 CXCL3 CXCL5 CXCL9 CXCR1 CXCR2 CXCR5 CXCR6 CYP27A1 CYP27B1 DACH1 DAPK2 DCSTAMP DEFA4 DENND5B DEPDC5 DGKA DHRS11 DHX58 DPEP2 DPP4 DSC1 DUSP2 EAF2 EBI3 EFNA5 EGR2 ELANE EPB41 EPHA1 EPN2 ETS1 ETV3 FAM124B FAM174B FASLG FBXL8 FCER1A FCER2 FCGR2B FCGR3B FCMR FCN1 FCRL2 FES FFAR2 FLT3LG FLVCR2 FOSB FOXP3 FPR1 FPR2 FPR3 FRK FRMD4A FRMD8 FZD2 FZD3 GAL3ST4 GALR1 GASK1B GFI1 GGT5 GIPR GNG7 GNLY GPC4 GPR171 GPR18 GPR183 GPR19 GPR25 GPR65 GRAP2 GSTT1 GYPE GZMA GZMB GZMH GZMK GZMM H2AC8 HAL HCK HDC HESX1 HHEX HIC1 HK3 HLA-DOB HLA-DQA1 HNMT HOXA1 HPGDS HPSE HRH1 HSPA6 HTR2B ICA1 ICOS IDO1 IFI44L IFNA10 IFNG IGSF6 IL12B IL12RB2 IL17A IL18R1 IL18RAP IL1A IL1B IL21 IL26 IL2RA IL2RB IL3 IL33R IL4 IL4R IL5 IL5RA IL7 IL7R IL9 INKA2 IRAG2 IRF8 ITK KCNA3 KCNG2 KIR2DL1 KIR2DL4 KIR2DS4 KIR3DL2 KIRREL1 KLRB1 KLRC3 KLRC4 KLRD1 KLRF1 KLRG1 KLRK1 KYNU LAG3 LAIR2 LAMP3 LAT LCK LEF1 LHCGR LILRA2 LILRA3 LILRA4 LILRB2 LIME1 LST1 LTA LTB LTC4S LY86 LY9 MACF1 MAGEA11 MAK MAN1A1 MANEA MAP3K13 MAP4K1 MAP4K2 MAP9 MARCO MAST1 MBL2 MEFV MEP1A MGAM MICAL3 MMP12 MMP25 MMP9 MNDA MROH7 MS4A1 MS4A2 MS4A3 MS4A6A MSC MXD1 MYB MZB1 NAALADL1 NCF2 NCOR2 NCR3 NFE2 NIPSNAP3B NKG7 NLRP3 NMBR NME8 NOD2 NOX3 NPAS1 NPIPB15 NPL NR4A3 NTN3 NTRK1 ORC1 OSM P2RX1 P2RX5 P2RY10 P2RY13 P2RY14 P2RY2 PADI4 PAQR5 PASK PAX7 PBXIP1 PCDHA5 PDCD1 PDCD1LG2 PDE6C PDK1 PGGHG PGLYRP1 PIK3IP1 PKD2L2 PLA1A PLA2G7 PLCH2 PLEKHF1 PLEKHG3 PMCH PNOC PPBP PPFIBP1 PRF1 PRG2 PRR5L PSG2 PTGDR PTGER2 PTGIR PTPRCAP PTPRG PVRIG QPCT RAB27B RADX RALGPS2 RASA3 RASGRP2 RASGRP3 RASSF4 RCAN3 REN RENBP REPS2 RGS1 RGS13 RIPOR2 RNASE2 RNASE6 RPL10L RRP12 RRP9 RSAD2 RUBCNL RYR1 S100A12 S1PR5 SAMSN1 SCN9A SEC31B SELL SEPTIN5 SEPTIN8 SERGEF SH2D1A SIGLEC1 SIK1 SIRPG SIT1 SKA1 SKAP1 SLAMF1 SLAMF8 SLC12A1 SLC12A8 SLC15A3 SLC2A6 SLC7A10 SLCO5A1 SMPD3 SMPDL3B SOCS1 SP140 SPAG4 SPIB SPOCK2 SSX1 ST3GAL6 ST6GALNAC4 ST8SIA1 STAP1 STEAP4 STXBP6 TBX21 TCF7 TCL1A TEC TEP1 TGM5 TLR2 TLR7 TLR8 TMEM156 TMEM255A TNFAIP6 TNFRSF10C TNFRSF11A TNFRSF13B TNFRSF17 TNFRSF4 TNFSF14 TNIP3 TOP6BL TPSAB1 TRAF4 TRAT1 TREM1 TREM2 TREML2 TRIB2 TRPM4 TRPM6 TSHR TTC38 TXK TYR UBASH3A UGT1A8 UGT2B17 UPK3A VILL VNN1 VNN2 VPREB3 WNT5B WNT7A ZAP70 ZBP1 ZBTB10 ZBTB32 ZFP36L2 ZNF135 ZNF165 ZNF222 ZNF286A ZNF324 ZNF442
Column: Table_1.xlsx-Table_S2-Table_S2_The_cibersort_geneset
Caption: two distinct risk subgroups according to the previous publication (the gene-set was show in **Table S1**)  Click here for additional data file

Genes (47): ADORA2A BTLA BTNL2 CD160 CD200 CD200R1 CD244 CD27 CD274 CD276 CD28 CD40 CD40LG CD44 CD48 CD70 CD80 CD86 CTLA4 HAVCR2 HHLA2 ICOS ICOSLG IDO1 IDO2 KIR3DL1 LAG3 LAIR1 LGALS9 NRP1 PDCD1 PDCD1LG2 TIGIT TMIGD2 TNFRSF14 TNFRSF18 TNFRSF25 TNFRSF4 TNFRSF8 TNFRSF9 TNFSF14 TNFSF15 TNFSF18 TNFSF4 TNFSF9 VSIR VTCN1
Column: Table_1.xlsx-Table_S3-Table_S3_ICB-related_genes
Caption: two distinct risk subgroups according to the previous publication (the gene-set was show in **Table S1**)  Click here for additional data file

Paper: PMC9234272
